Gene lists read by software from the paper's tables and supplementary files (Rummagene). Names were converted to human gene symbols, whatever the organism studied; row order is not kept.

Genes (1455): TSPYL2 ZNF778 RAPGEF1 CDKN1C MRPS34 PTP4A2 ADCY3 MTRFR MZB1 ZBTB38 MCPH1 PCYT1B AMIGO2 SLC25A38 AKT2 SPDYE18 EXOSC10 SRP19 MSC HSPB1 RRAS SF3B3 HELLS CEP43 MTOR ERCC5 SLAMF6 ZNF415 CLIP4 TARS2 CDKAL1 SLC41A1 STMN1 CDYL2 ECHDC2 DHCR24 TMEM134 PDE9A GPR174 SRR STARD8 GSTM2 SCLY NDUFB8 RHD CFD ODF2 GPHN ZNF585A SAMD3 IKBKE UCP2 KYAT3 YIF1A SNX6 UBA5 SDR39U1 TSFM TAGLN PMEPA1 BTLA PEBP1 PFDN6 SLC16A7 SETBP1 NPIPB5 TTF2 HMGN4 CCL3 VPS53 ANKRD36B C19orf12 PFKM ZMAT1 INPP5F POLR1C FITM1 HEXD TAS2R43 RABGAP1L WIPI2 ZNF100 ANKMY2 SSR4 ZNF180 TMEM126A MICAL2 RAP1GDS1 HDGFL3 RTCA XCR1 MCM3 MFN2 COBLL1 ZBTB14 AP1G2 DOCK10 MPZL1 LOC728743 TXNDC11 PCBP1 NBPF1 RSU1 MINPP1 GGT1 HIBCH CD6 CTSL NCK2 LRIF1 MPHOSPH8 ZNG1E SEPTIN6 XAF1 SEC31B ZC3H12D NUDCD3 ZNF394 SIMC1 RASGRP2 DCAF8 CD47 PRDX4 ANKRD16 GFI1B MAGED1 IKZF1 PPOX MED12 SSU72 PLAC8 KCNA3 LMNA CEP290 MGAT5 TRIM37 CHID1 ZNF605 DNLZ MAP3K8 ACP5 XKR6 L3MBTL2 CTLA4 MYBBP1A ZNF410 IFT46 HS3ST1 SCGB3A1 SMN2 PPRC1 FLAD1 NIT2 RALGDS MRTFB STAMBPL1 SMIM10L1 CNPY4 GSTM5 UNK PPP3CC OTUD7B EPHA4 H2BC12 EGR1 ABHD14A MMS19 MYO18A HEXIM1 CHST12 MCTS2 GRIK4 PPIH TBC1D13 GNL3 SMUG1 MRPL18 CHMP1A MANEA VPREB3 TMEM223 SPRR2G PMM2 PBXIP1 CDC20 MEX3C PXDC1 PUDP TUBB6 RFC4 REXO4 VARS1 TCL1A ANKRD36 RPL13A CDC14A TNNT1 TRUB1 FAM3A C4orf33 LAMP3 MXRA7 DBT MCM6 ALG5 TRAF5 TRAPPC2L GALR2 NASP ITGB1 PLPP5 CDK12 SMYD2 PIM2 CHI3L2 ACSL6 C4BPA UHRF2 TTC38 PPM1N POLR3A OSBPL3 KIF3B SAMD4A MCM2 TNFRSF13C DUS2 YEATS2 TOP1MT ASNS SPTLC2 RCL1 PABIR2 DERL3 HLA-DQB2 LRCH1 AUP1 SETDB2 IKZF2 CDK2AP2 MED24 PVRIG CD38 ZBTB24 DAXX PRPF39 C11orf24 CCT3 IQCB1 PPP6R1 PDCD5 PI4K2A SLC25A25 RPUSD4 H2BC11 SMAD3 TTL RBM45 MANF METTL3 PNP FUNDC2 FAM86B2 TRIM14 CD84 CKAP2 SIPA1L3 MED27 ETS1 RRP12 SND1 ELK1 FCGBP CD40LG ANXA4 DXO CD96 ITGAE PTPN23 RMDN3 TET1 NPLOC4 PRDX1 PMF1 SLC5A6 TRPM2 LSM11 MYG1 C4orf46 BTN3A2 SLFN5 TREML4 ZNF154 PHF10 H1-4 EDF1 CXCL5 STIM2 NIPA1 TMEM9B LRFN3 PARP15 HDAC6 DMAC2 LARGE1 AKIP1 DYRK1A DDX39A NUDT7 PWP2 DNPH1 EDEM1 EMP3 CCDC167 TMEM107 NPIPB15 MYO1C KCNA2 HDAC9 ZC3HAV1L CARF HPS4 CRELD1 ZFP62 HNRNPL TUBB8B OSBPL10 PLD4 ARMC10 POU2F1 HIPK2 RARG SQLE USP11 SPON1 RBBP4 HSPD1 SLC18B1 FPR3 B2M ELOF1 SLC39A3 CD69 TASP1 VGLL4 NCOR2 SARM1 TUBG2 PIGB RPS26 PRAG1 TRAM2 EXO5 NBPF3 RALGPS2 CCNF GMDS ELK3 H2AC11 NOP2 HLA-DQB1 PHGDH RNGTT WDSUB1 SIRT3 BTN3A1 ZSCAN30 BATF DHDDS COL19A1 SLC10A3 TMEM214 IKZF4 SLFN12L ZNF462 TUBB2B RTKN2 CFAP97 SOCS2 MT1HL1 PIGC RFTN1 SHLD2 LNX2 AP3M2 TRAF3IP2 ATP2B4 ZFP90 H2AC12 TMEM156 PEX39 QTRT1 TUT1 SIK1 S100A10 PIGG TIGIT THEM4 NR1D1 ZFP64 RBBP7 HACD3 SYNE3 DDHD1 DNMT1 PTPA MAFK TTC12 FAM171A1 RUSF1 CDK11A SNX25 CLEC2D TJP2 RFX5 CDC16 ATP6V0E2 TRIM26 NDUFA7 CTPS1 TOP6BL TUBGCP5 CD53 MLLT11 CCDC97 NUDT4 HLCS UQCC4 ATOSA DR1 L3MBTL3 MAPKBP1 ZSCAN32 RHOC IRF4 PPM1K CTC1 RPL28 CEACAM21 SLC25A19 ZNF318 ZNF585B NCOA3 SP140L ADA CCR1 LPIN1 CARD11 GSTM1 JADE2 FANCA MAGED2 JCHAIN NAA30 DNAJC16 LGALS4 TTC9C ANGEL1 NR2C2AP PSAT1 WDR54 ANK3 RNF170 IRF3 KLRC3 H2BC15 PCNX4 PLK1 INPP5B IFI27L2 CYP51A1 TIMELESS USP36 MTHFD1 PNOC UQCC2 UNC45A RPH3A FAM3C FKBP2 TSPAN3 MTSS1 HYOU1 ZNF37A NME1 MCOLN2 SIGLEC6 CDCA7L BCL7A CKS1B TNFSF4 CABP5 PI16 EVL SMC6 DNAJC30 TTLL12 LRRC8A PINX1 STXBP1 GEN1 NAPG RNPS1 HIP1R CLK2 SYVN1 PTPRCAP POU5F1B OXCT1 ZNF526 NEO1 ANP32E JAKMIP1 RING1 LIMA1 CD22 CD72 TMEM38B PIK3C2B CRIM1 PDK2 DCTD PGA3 PTPN7 MAP3K1 LARP1 ZFAND5 SUSD3 MRPS25 IKZF3 ZNF275 LSS ZNF765 P2RX5 AGPAT3 TOMM40 SYNGAP1 NT5DC2 SIT1 CLPP ALDH16A1 NAT8 SLC35B1 EXOSC7 TTC4 PITRM1 VNN1 RASGRP3 ACYP1 PEDS1 IFI6 POLR2J2 ARHGDIA TAF4B VANGL1 RHOBTB2 RASA4B SMPD4 MICAL3 VPS50 INTS11 TRPV2 TOE1 HLA-DQA1 SHPK CHTOP FEN1 CABIN1 RPP21 CAV1 RNF19A ARID5B MRPL9 STAU1 MYO19 TCOF1 ASXL1 CMSS1 YTHDC2 HLA-A MYB ZNF268 S100B SHISA4 IARS1 ICAM2 ELK4 SMAD5 CRYZ H2AC16 ELP6 IGL ZNF507 CASP7 ENO2 AQP3 IFNLR1 PIAS3 ZNF195 TUBB4B LIG1 ALKBH6 GADD45GIP1 HLA-DOB ZBTB7A AEN H1-5 DCK TRIM13 MDM4 ANKRD28 POP1 SLFN12 MECP2 DPP3 ATN1 OTOF LY6E CREB3 HECTD3 RRAS2 SPPL2B GTPBP4 SMOX PLEKHG1 RRM2 DDB1 SUPV3L1 FASN AIG1 LRRC8C TMEM14C TPD52 FOXD4L6 BTBD3 ZNF777 TBCB XBP1 EMP1 DNAJC17 MEF2C GPR15 AKAP11 ATAT1 TXLNA MED1 FCRL2 UBIAD1 TRAF1 ZBED4 MYBL2 CDIN1 HLA-DOA SEPTIN1 DMRT3 SS18 SS18L2 DOP1A AFAP1L2 OR2W3 CD79A IAH1 IL32 CCDC127 DDI2 INF2 BTG2 ADAT1 TFIP11 KCNN3 PBDC1 LGMN TUBGCP4 CPNE5 MAGEF1 AKT3 SERTAD2 BLM AIDA NPIPB9 SLC7A5 IL21R PARM1 TTC39B PIGO STPG1 ESYT2 FBXO32 GOSR2 NPIPB3 UAP1 H2AC13 SLC35B2 ASPM GRAP2 ZNF142 INO80D PLEKHA8 COA6 LRRC23 SPDYE5 DDX24 LIMD1 GPRIN3 PTER BLTP3A AGMAT NUP88 FCRL5 SPRYD4 RAD9A LOC100996701 C5orf63 EXOC2 ZMIZ2 UTP6 OSBPL9 PTGER4 ADARB1 NICN1 ST3GAL5 PRR12 KLHL14 UBAP2L STARD4 NAV1 FASTKD4 NPIPB11 OGG1 NUP85 XAB2 VAMP2 USP18 ZNF821 H3C12 CNOT6 GNLY MRPL43 SREBF2 LDAH DCXR RAB30 RUBCN RWDD2B ATG4A MAP4 FKBP11 EML2 COX17 PAG1 TOMM34 PRKCQ NTPCR LIN37 EIF3B CCNA2 CAMK2D SMAD1 FOXP3 SPATS2 GPKOW GIT1 COX18 TRIM59 GMPPA CLU RCC1 TBC1D24 ZNF28 METTL17 NR4A1 ZFP1 DNAJB9 EBF1 ALG9 TSPAN13 MARCHF9 LSM8 PTDSS2 DPCD PPIL1 APOBEC3D YME1L1 IRF7 PFKP FOSB ZNF827 PPP5C EOGT FBXO39 THEM5 ARV1 SLC35D1 KLF8 MAN1A1 PET100 CXXC5 RMI2 WDR6 ATP5MC1 MSTO1 FCMR ATF7IP2 KDM4C ARMC6 CEBPZ CMC2 PDIA4 MINDY2 ZNF714 RUVBL1 UPF3A SLC20A2 LGALS1 ALG8 MTNAP1 CCDC88C CNPY2 UBE2N STAP1 LIAT1 PCED1B CCT8 CDKN1A EAF2 EPC1 CAMTA1 ZDHHC9 XPNPEP1 MT2A BIN1 ZCCHC7 ZSWIM1 ZNF717 ABCA5 SLC60A2 TMT1A POLH TCF4 DCP1B TDP1 EZR RMC1 INTS6L COPS7B ADGRL1 PTPN1 FARP2 TMX2 TMEM18 NMRK1 CIB1 KAT2A SLC35E1 MRPL37 CFAP298 PRMT7 FBXO44 H2BC5 THAP4 KPNA6 POLR2J3 LAP3 WASHC2C MCAT DENND5B NT5C FAABTP IFT57 C11orf21 DMWD SPDYE8 TMEM97 MED16 KIAA1191 RRBP1 BLK CRAT RNFT2 EPB41L4A CDK10 ILF3 OXR1 ITGB7 TCP1 SELENOS B4GALT3 RFX7 INKA1 TLE5 IL2RA SAAL1 MTRR H2BC14 RPL7A AFF3 GGA2 LARS2 FAM86B1 RDH14 LZTR1 EMD SLC37A1 DPM3 PHTF2 SYT17 POLR2H PNRC2 C6orf62 DIPK1A B3GNT9 TJAP1 ANP32B IFI27 HMGCS1 UQCC6 POLR3D TRAT1 ZFP30 CCDC92 FANCC TAS2R14 RPUSD3 MYOM2 H4C16 NUP205 GPX4 ZNF69 MDC1 ZNF532 ITFG2 GPHRB SLC25A45 PTPN2 CD226 PRH1-TAS2R14 ZNF831 CYP4F22 PSMD2 ALMS1 CCR6 FCRL1 ATP10A ANKRD36C LSM2 CCSER2 HBZ TNFRSF13B MYL9 SCMH1 ABCF2 TPPP3 POU2F2 COX11 SNX22 RNASET2 RUNX3 SMAGP RPS6KB2 SLC2A1 BUD23 CSTF2 SLC39A8 XPR1 NABP2 DMAC1 CCDC6 HLA-DQA2 AP2B1 PDIA5 PM20D2 TREX1 ABCC3 PTCH1 MSANTD2 C1orf56 AARSD1 KIF16B TRMT1 HSD17B7 APOBEC3F NOMO2 PDE8A RINT1 LCE1D CCDC50 PLA2G4C TIMP1 CBLB DRAXIN HCFC1 PHC1 CETN2 MGST3 ANGEL2 ISG15 CD180 APEX2 NOM1 H2BC26 JUND PRPF38A CD3G SH3BP1 RERE NUP188 UBE2L3 RPP38 HDHD3 SIDT1 MACF1 PCSK1N ANO8 S100PBP GCSAM QRSL1 FHIP2B PDHA1 SUV39H1 PDIA6 DROSHA DUSP16 SRM CDK16 MAP4K1 ICOS ZNF736 SHISAL2A KIF5C SLC25A12 OGT SNUPN SH3RF1 PHLDA1 NOL7 TCF7L2 UPK3B TAS2R30 RABEP1 POU2AF1 KIF22 NBDY AAAS SKA2 SLX4IP TMCC2 TMEM116 TRIB2 ANAPC4 PAX5 PDP2 SNX9 MRPL35 SBK1 ANKRD10 FTSJ1 ATXN7L1 POFUT1 TRIM35 SKIC3 PRPF3 TULP3 ULBP3 SLC12A2 ATP2A3 EML4 ZNF121 DTNBP1 TRIM61 IGFBP3 ITPR3 SSPN AVEN MYO1G PIGF DPH2 BLOC1S6 CORO2A IFFO2 HADH FGFRL1 TMTC4 MTX2 METTL13 ADAM28 PSMD14 NOL8 RAP2A PLAGL2 NEFL CCDC32 ANKRD52 UST ITM2A KANSL3 C2CD5 RALGPS1 KLHDC7B YWHAQ CYP2R1 CD27 FARSB MBNL2 CENPC BCAT2 ESCO2 PORCN SNRPB DNAJC27 ODF2L ATP2B1 PSPH TMEM106C KNTC1 MX1 MKI67 MCM7 PPIB FBXO34 EARS2 THUMPD3 IPPK MS4A1 ACOX3 THEMIS NEMP2 DMD MBIP TTC24 CLCC1 SLC25A42 ZNF879 GLT8D1 FAN1 IGLL1 DCPS RBM43 BDP1 RBPMS2 FTSJ3 CARMIL2 DYNLT3 FCRLA GDF11 TTC21B MIF COCH TUBB2A HNRNPDL MUC20 CA5B PARP1 FCRL3 ARMCX6 GABRR2 MINK1 IGLL5 CXXC1 BLNK NOP56 ZRSR2 STX4 ABCF1 GSTM4 MORN3 FOXP1 UBQLN1 NPIPB4 KDM8 GPX7 H1-2 DIS3L2 ATP5PD CD19 RASGEF1B NFATC1 H2AJ HSP90B1 ZBED2 HSPH1 EEF1AKMT2 TYW2 H2BC9 GOLGA8A FBH1 CASK SEC11C AGFG2 KIZ MCCC2 LRP8 BANK1 HUWE1 HEATR6 MECR NSD2 MRI1 VEGFB MTMR2 BRD7 GPRC5D CEP250 PAICS APOOL FLVCR2 SLAMF1 FUT8 GPR137B DTYMK CBX6 HERC6 CDK6 CEPT1 DCTPP1 TOX IFITM3 CEP85 SLC35F2 GMPPB PNO1 TIMM10B MOGS UCKL1 MPRIP EIF5A DGCR8 SFI1 CEP164 CRIP1 NOMO1 ZNF738 HSD17B10 CCNE1 JAM3 TMEM204 KLHL5 LRBA PIM1 GPR18 SGF29 CD200 JUP PELP1 MAF ENTR1 PPP1R16B SESN3 GTF2H4 ZC3HC1 THUMPD2 ATP8A1 TUBB3 BTG3 LARGE2 DPP9 SLC4A7 ALKBH3 WEE1 SCP2 PHPT1 PAK1IP1 MACO1 FAAH2 CXCR5 TMPO DNAJC15 OAS1 UFD1 H3C10 CDK2 BCL9 EBP MEN1 POMGNT1 STRBP SKIC2 CDNF PRDM15 PCTP RHCE MPHOSPH6 OSGEP HERC2 ITPR1 BRD3OS PDCD2L KLF2 SLC25A4 MOV10 NPIPB6 BBS4 WDR46 ALG14 HEG1 SCAMP4 SCD5 ALDH18A1 CD83 ZDHHC24 ITPA BORCS5 SOD1 WDR76 SKAP2 CLEC4A AK3 ATP13A1 E2F2 PCNX2 EIF2AK3 LETM1 SLC1A4 TSPAN31 ZDHHC23 NME4 PDCL3 GATA3 PHACTR1 FBXW8 RORA KDSR SKAP1 DARS1 TSPYL1 SP140 H3C1 PLAAT2 KIFC1 PLEKHG2 PRKCE ETFB EIPR1 DNAJB11 GCDH PDE4DIP PNMA1 TNFRSF10A TXNDC5 COMMD4 MAP2K5 ZNF22 SRSF5 DUSP5 ULK4 PHF19 GATD3 BUB3 EPHB6 USP20 ZNF184 NSMCE3 P2RY10 STX17 PCSK7 CAST SULT1A1 MAN1B1 PAFAH1B3 CD79B GPR180 PIH1D1 ABHD6 E2F4 GNL1 PGAP3 TMED3 POLR2M MIOS ZNF782 TNF SEL1L3 PRMT6 CASP2 ZNF620 TSPAN32 LIN52 SPIB DAG1 CCND2 GARRE1 TERF2IP CD5 ITM2C RNASEH1 KPNA2 ZDHHC16 DOT1L TUBG1 LONP1 CMTR1 CD99 SLC9B2 NSRP1 MAP1A CD81 TMEM62 MRPL4 WWOX ST6GALNAC6 HMOX1 OGDH MT1E SYT11 NCAPG2 ERAL1 SELENOI HIVEP3 ADD2 FNBP1L MSH5 BICD1 PF4V1 SMARCD1 WDR77 GLDC ISG20 SUGP2 ATP8B2 WDCP SLC17A9 TRMT11 MIXL1 PI4K2B CCR4 NOC4L PNPT1 ERLEC1 ZAP70 SWAP70 GSDMA EHD3 RRP15 TRADD ATG101 FOLR3 EIF2B3 AARS1 PLCXD1 TSLIG3A AMBRA1 TSPAN17 ERC1 QRICH1 DAZAP1 ATIC POLR1D TMEM143 TAF6 SEPTIN11 CISH MTG1 GNE ST6GAL1 PDZD11 SPATS2L
Column: jciinsight-5-140380-s227.xlsx-Supp_Table_4-Unnamed_9
Caption: Supplemental Tables 1-22

Genes (1416): AKIRIN2 ITM2B PPP1R18 SPOPL KIAA0319 IST1 MLKL GOLGA6L1 LILRA2 RTN3 SORL1 PPIL3 CHN2 FKBP1A RNPEP CXCL1 ST6GALNAC2 RAB31 SIRPB1 MCU DNAJB6 CHST7 VEGFA NOTCH1 ERI1 AGO4 OSTF1 FXR1 ANPEP MYH9 FZD2 RAMP3 VDR DCP2 PPP4R1 ICAM1 CREB5 AMPD2 FLOT2 PHC2 ATG7 CES1 QPCT EPPK1 ABHD16A APOBR FCGR3B WSB1 PRKCD NUP50 SKI BASP1 CTBP2 STARD3 UBOX5 CHI3L1 IL13RA1 RAB5C LYRM1 TANC2 CYP4F11 TTLL4 ARL17A DNAJC3 KIF24 APRT CCDC149 EGLN2 VPS18 STX3 TXNDC16 TLR8 CEP19 MOB1B MTFMT SLC8A1 PAK2 AQP9 CXorf38 DBNL STRN4 ZDHHC18 ZBTB47 TLR4 LYRM7 KDM4B KIF13A DHX40 ZDHHC7 PLD2 NCF4 LBR RAB5B USP30 TRPM6 WIPI1 LTB4R LILRA1 NCF1 FAM120A ATP5MF TPI1 FPR1 AMMECR1 NAPEPLD TET3 GPAT3 SLC26A8 MEGF9 PPM1B DHX34 ORM1 STYXL1 MS4A3 ATG2A SLC45A4 CMTM2 C7orf25 REPS2 SEMA4B HERC3 MMP9 CRYBG3 PPM1H SLC35B3 PPCDC CEACAM8 CYREN SPPL3 ISCA1 CSTA NADK DNTTIP1 TNFSF14 NDEL1 NDST1 ACTA2 CARS2 CHMP3 HK3 GOLGA8R TBC1D14 GPSM3 SERPINB1 TPK1 C6orf89 NIPAL2 SH3BP5L TIMP2 SLC48A1 DHRS4 ALPL MPZL3 PRKACA CD58 C2CD2L SPATC1L IFRD1 ZSCAN26 IMPA2 PTGS2 CA4 DGAT1 TNFRSF10D SGMS2 GABARAP SNX33 RETREG2 HSD17B4 MANBA CASC3 ZNF333 RGPD8 PLXNC1 PWWP2A MS4A6A MRPS7 NAAA PGBD2 SLC44A2 CDH23 SNX18 NCF2 FXYD6 PLEKHM3 CLEC4C VAPA CYP4F8 MAST3 ZNF776 PREX1 FADD ARSD LRRK1 CCS MTF1 CAMK2G NKAPL PRMT2IP SWT1 PHAF1 VSIR ACSS2 LSP1 ZNF217 SOAT1 NEK3 NOL12 PRAM1 SORT1 SSH2 MTPAP DENND5A DICER1 KAZN IFT20 GBE1 ATP6V1E1 IRAK3 TESK2 RGL4 ZNF687 SLC6A12 AMN1 AIF1 SNX15 CNEP1R1 ACRBP ACTN1 PCYT1A CUX1 RHOU LAMTOR3 DEF8 UBXN7 HKDC1 GRAMD1A ZNF516 PLA2G7 UBN1 PIK3CD CAPZA2 BCL3 SEMA4D NBPF26 ZNF117 PHF20L1 HEATR5A GNL3L CEP170 FBXO33 CWF19L1 ZNF595 ATP11B QKI CHIC2 CYP4F2 BPI ALAS1 MS4A4E PDCD6 ASGR2 SLC7A8 LY6G5C CYBRD1 S100P MDGA1 MAP2K4 STK10 PTPRM RNF149 SLCO4C1 PDK3 MSL2 SIAH1 SUSD6 KRT23 GLIPR2 EPAS1 HLA-DPA1 RNF166 DAPK2 INPPL1 THEMIS2 RGPD2 RAB5IF ACSL1 FLCN SLC22A15 GNB2 MAP3K2 UBE2W TCP11L1 RGL2 STX10 GSK3B SPNS1 IGSF6 OMA1 ST3GAL6 CLEC7A EZH1 FOSL2 MFSD2A KLHL18 SLC38A12 SIGLEC5 BLTP3B COPS3 MBD6 WDR45B SLC12A6 CT45A1 DEF6 GYG1 TMPPE HYDIN ANKRD44 POLE2 CMTM7 TMEM184B PADI4 GABARAPL1 TMEM127 NHSL2 ARRB1 MSRA TNFRSF9 SLC9A1 VRK3 SLC24A4 ANXA3 BAZ2B HDAC4 JDP2 C1RL MMP25 SOS2 VENTX UBE2J2 ARHGEF11 NR3C1 RILPL1 ACAP2 RASSF3 ZDHHC2 USB1 FTL KREMEN1 SFXN5 TMEM45B SYTL3 ROPN1L SEC11A TBL1X CLMN PRSS21 ERV3-1 CSNK1D SIK3 CASS4 PISD LST1 TMEM150B ELAPOR1 ITIH4 LTA4H RIT1 GTF2I GSN MCTP1 SAMTOR HAUS2 MARVELD1 MXD1 RAC1 BICD2 POLB HPSE MME CLPB LPGAT1 RAF1 ITPK1 RCSD1 ALOX15B ZNF107 LIN9 ARHGAP27 DSTYK SLC15A3 ECE1 TNFRSF10B TSPAN16 CTSZ KDM1B PAN3 P2RX7 INPP1 LGALS12 CORO7 WBP4 LTBR ZFP57 BEGAIN RAB33B DMAC2L WWC3 CBL LOC102723996 RAB35 OGFR SLC16A5 MTMR3 GINM1 CAB39 PHF20 MOB3A PPFIA1 CEMIP2 ARHGEF2 CNIH4 RASGRP4 CDC42EP2 MAP3K3 NLRP1 SFTPA1 ABHD13 AP3S2 EFHD2 POLR2J GYPA EVI5 SERPINF1 HMGCR APMAP P2RY13 MGAM ZNF746 FRY CTNNA1 SFRP2 KSR1 HSD17B11 CD300LB NBEAL2 METTL25 TMTC1 JKAMP CPQ CRISP3 ZSWIM6 SNRK SYNE1 PPP1R3D KLHL21 SLC9D1 ZNF438 GOLGA8M CCDC77 CFP LYST TGFA DEDD2 PELO KIAA0232 CIDEB NAPRT SULF2 ARL11 SLC2A9 ATP6V0D1 TNIP1 VAMP3 NPL TRIM66 ZFAND3 TRIM24 FCAR TYK2 RALGAPA2 ABHD5 CYB5R4 HAL FHIP2A MYO9B STX11 STK3 CD1D PXN ASF1B RPIA RAB44 IRS2 PINK1 CA2 HP APH1B CD300C TLR5 NADSYN1 HCK S100A9 PCNX1 CAMKK2 SNRNP48 RNF130 CXCL2 RNASEL PDAP1 OSBPL2 NIN RNF135 ENTPD1 MED13L IGF2R YPEL5 SPI1 CCNJL HAUS4 ZBTB48 CTSS CALHM6 PLCG2 ARID3B SLC29A3 C3orf62 PCMTD1 GNAQ ZNF354A IRAG1 LMTK2 RAB5A MPP7 DOCK2 FES LRRC4 LASP1 SPINT1 LRP1 NSMAF SPRY3 CR1L ZXDC IFNGR2 RIPK2 SLC30A1 PRIMPOL LMTK1 XRRA1 CTSE RASSF2 TADA2B FAM53C NABP1 GKAP1 AP5B1 PKD2 PPP1R3B RPS6KA1 PPP2R5A HEXB GPR108 EXTL3 CTDSP2 SRGN PSTPIP2 SLC36A4 PADI2 ALDH3B1 EXT1 TRIM41 LRRK2 AREL1 SPATA20 ZNF552 IP6K1 CD33 SBF2 ELOVL5 OAZ2 BTBD7 CAMP MMP24OS LAMP2 STK38L CSNK1A1L ATP7A BBIP1 GYPB PPP4C ARL6IP6 CSGALNACT1 ADGRG3 LILRA6 ALOX5 BCL6 COMMD5 GPR141 HSPA6 ADGRE3 DIPK2A MAP4K4 RESF1 GLT1D1 INPP5A SIRPA ANKDD1A TOMM7 SLC2A14 CHST15 AGTPBP1 RCOR1 IPCEF1 CNTNAP3B FTH1 NHS LNPK KIR3DL1 ZNF106 SVIL LCP1 UNC119 IGF1R GYPC CSF3R CYP4F3 SSH3 OSBPL11 KIAA0825 OSBPL8 YTHDF3 EEF1AKMT3 CYTH3 MBOAT2 MAU2 CARD19 LTB4R2 JARID2 GBGT1 CCPG1 FBXW2 NPEPPS ACOX1 KDM7A CDYL TPCN1 SLC37A3 GAB1 RFFL XYLB NLRP3 CCDC126 KCNK6 NUAK2 TOP3A GAB2 COP1 BCKDK TLE4 THOC7 SLA CAPN5 TMEM170B ATG16L2 GCA TRIM23 PNRC1 FAR1 QTMAN CEACAM4 ARHGAP9 CCDC18 AOC2 CCSAP PASK WDFY3 NEDD9 PGM2 NPC2 DOCK4 PTPRE ATP9A SFT2D1 TMCC3 AKAP19 TGFBR2 INKA2 ATP6V1B2 VMP1 KIF21B NMNAT1 ACP3 SNX11 POLD4 RCBTB2 IL6R CYRIB PPIF ZNF697 OLFM1 DENND3 VHL APIP DNAAF11 TMEM176B UNC13D JAML TMEM120A TOPORS IRF1 BEST1 PRKAR1A PABIR1 APAF1 S1PR3 ARAP1 PEX5 GRHPR ATP6AP2 MGAT1 DNAJC5 ACSM3 ATP8B4 UIMC1 CCDC144A SLAMF8 ST6GALNAC1 MGST1 NUCB1 ECHDC3 AVIL RXRA RBM23 TBXAS1 SORD SLC16A3 PIK3R6 SLMAP TACC1 ELL SCARF1 MARCO H6PD KCTD12 ABHD11 IVNS1ABP C5AR2 PKNOX1 ARFIP1 PVALB HOXB2 FCGR2A CREBRF THBS1 UBXN2B SIGLEC9 SIRPD IPMK LRRC25 STK40 PHKA2 KCNJ15 CDK19 RNF185 CD36 STXBP5 LRRC37A3 FGD3 CYTH2 TBC1D2 COTL1 BOD1L1 NFIL3 GOLGA8N LRP10 ANKHD1-EIF4EBP3 RTN1 ZBTB34 CTSW OXER1 TIPE2 HNMT GADD45B SYNM CRISPLD2 CSGALNACT2 ZNF467 SULT1B1 PLCB2 RBP7 RHOG IER3 RAB32 TYROBP DACH1 BTBD10 TSTD1 DOCK5 MRPL53 VWCE HACD4 RBPJ VSTM1 ANKRD13D PLEKHG3 SERPINB6 RAB24 PCBP3 BCLAF3 ZFYVE16 LMO4 CCDC125 SLC44A4 NME8 RTF2 SLC6A6 TECPR2 ARF3 LAMP1 DHRSX ASPRV1 SVBP ST3GAL4 RHEB VCPKMT CNN2 ALOX5AP PPP1R10 WAS MYO1F DGCR2 UBE2D3 LRRC28 CREBBP CPVL VPS28 PCGF3 SKA3 RAB4A RPS23 LILRB3 ZNF385A DENND1A SIGLEC12 OLIG1 FAM185A S100A12 PRKAB1 IMPDH1 CAP1 TMEM91 LAMTOR4 SMCO4 BST1 EEPD1 RNF24 ITGB2 BRAP PLXND1 IKBIP FEZ2 ALPK1 MEFV MNDA LY75 ALDH2 FPR2 SHTN1 ANP32A ADGRD1 THBD SLC15A4 PSMB10 HLX SDCBP LRMDA FBXL13 MYCL ZBED11 MOSPD2 TBL1Y PRPF18 CLIP1 PLB1 DYSF CCR2 PPM1F HPR MCEMP1 ZSCAN9 WIPF2 GPD2 SLC19A1 PDZD8 SRPK1 SLC39A1 SCLT1 ADAM8 PPP1R12B STAT3 CDC50A MTMR11 PBX2 NUMB RCN3 UBE2D1 ATP6V0A1 KLHL8 THOC5 FBXL20 TALDO1 SIPA1L1 AGTRAP COQ2 UBA52 LYPLA1 STS RGS2 HFE SLC66A2 CD82 AKNA BTNL8 ARPC2 RRAGC ZNF267 RNF13 PPP3CA ATP6AP1 NR6A1 ZNF169 ARL4A CPNE2 PDK1 MID1IP1 RAB20 SSH1 RALB ANKRD22 G6PD SLCO3A1 OSGIN2 PNKD CWC25 ANXA11 NFAM1 SLC25A11 AOC1 DMXL2 ADGRE2 CRLF3 SLC8B1 GPSM2 DPY19L3 CYRIA BRWD3 OTULINL FAM217B TGFBR1 PLCB1 FAM151B INSR SYNGR1 SEC22B GLB1L ST3GAL2 SLC11A1 F8A1 HADHB ATP6V1A WRAP73 ADORA3 GPR107 TMEM167B CEBPD RBMS1 CRIP2 ASAH1 ACKR1 TMEM88 FBXL5 UBR2 BANP PROK2 CXCR1 ORM2 CPAMD8 CPM PSTPIP1 CNTNAP3 NLRC4 HIF1A TRAPPC14 MAP3K11 TLE3 ALS2 RENBP KANSL1 CSF2RA PICALM INO80B POLR2C GHRL MED30 PCMTD2 LRRC37A XKR8 KLF7 E2F3 TNFAIP6 TNFAIP2 NSFL1C SLC25A44 PLIN4 MAML3 SNX27 ARRB2 CSF2RB TRMO KIAA0319L GALNT6 SLC35A5 ZNF763 STAG2 FCGRT TMEM71 CTDP1 CDKL5 NRBF2 ZNF200 IL17RA RGS19 HK2 HTATIP2 PNPLA1 TNFRSF1A F11R ARL8A MEMO1 PILRA CD93 CR1 SRPK2 CXCR2 RNF41 ELF2 CDK5R1 PPM1M KDM6B TUBA1A ITPRID2 RNF169 FGD4 ATF6 PSENEN DGKG LRFN1 RAB13 ITGA5 CD209 DCTN4 PVR CTBS SLC7A7 MTARC1 PSEN1 KPNB1 WWP2 LAT2 TRIQK MINDY1 CPD FYB1 OSER1 DGAT2 NBN TPCN2 SLC43A2 SIPA1 MAPK14 SERPINB8 DNAJB4 ABCC5 MYOM1 P2RY2 PLA2G4A SLC19A2 HIP1 NRG1 GALNS AMPD3 ZNF281 TDP2 TZMP1 LRRC57 PAPSS1 VNN2 TMEM176A MPZL2 HAAO BCAT1 USF1 DPYD QTGAL MRTFA ANKRD13A GYPE CYB5R1 TDRP CEACAM3 DSC2 GLYR1 CCR3 CYP4F12 S100Z C19orf38 FGR PRR13 CLCN4 MAEA FMNL1 ITGAM GRK4 NINJ1 SLC49A4 GNS PHF12 ALDH1A1 UVSSA SUCO HSDL2 RAB27A STX6 CYP1B1 ST14 NINJ2 SCFD1 SACM1L PELI2 USP19 CD302 ERICH1 ITPRIP PLEKHO1 AKAP7 CXCL8 SCCPDH CMTM6 DDX11 BRI3 SLC35E2B RGS14 EVI2A CACUL1 IL1R2 RRM2B ERLIN1 IFT122 MICU1 ORAI2 HCAR2 CLEC16A GPX3 SYK TP53I11 KIAA0513 SLC71A2 NEK7 PLPPR2 PLEKHO2 USP3 AFAP1 TNRC18 SLC25A40 PLAUR CFLAR TNS3 CRK SYT2 ASB13 PLAGL1 MANSC1 NFKBIA VPS8 DHRS7 RP2 OSBPL1A SLC2A3 TPD52L2 FUT7 EPN2 LITAF HEBP2 CD300LF PITPNA PIP4P2 LIMK2 SIGLEC8 ARPC5 CPPED1 HEBP1 SGK1 CDA PIK3R5 ABTB1 ARSG NOTCH2 TUBGCP3 DOK3 FLOT1 ARRDC1 DUSP18 MSRB1 SOD2 CELA1 PIGX FGL2 PDPK1 MSL1 AHCTF1 BMX SIN3B RPS6KA5 PGM1 SNX13 MCTP2 ARF5 TM9SF2 PTAFR ZNF132 RILPL2 PYGL GBA2 SPG21 ATP11A UBE4B IFNAR2 ZNF710 NT5C2 NACC2 PRDX5 LIN7A IFNGR1 NFE2L3 NEK1 TMEM187 CD46 SUMF1 FCGR2C CNPY3 CHMP1B MFAP3 MAX SETD2 ACSL4 FAS CRYBB2 PIGBOS1 MORC3 APLP2 CYP27A1 MLF2 HRH2 RAB11FIP1 MAPK13 ANKRD50 ANO10 SNX10 NUP58 NAGK RAB3D NLRX1 BCKDHA RELL1 ZBTB37 RNF144B RAB18 TGM3 RHOT1 GMIP KIR2DL3 PSME2 MSRB2 CUEDC1 ARID3A RAB11FIP4 ZDHHC17 LAPTM5 ABHD2 MYO5A KCNE3 C5AR1 LPAR2 WDR20 MAP2K6 ZNF366 KBTBD11 FRG1 DLEU7 PDK4 FLII ASNSD1 ARL15 CCNY RAPGEF2 ZFAND6 TNFRSF10C GOLGA8T PLAAT5 MTCH1 TMCC1 PPT1 RPGR JADE1 NLRP12 FCHO1 ARG1 IFFO1 CLC TKT ARRDC4 PLBD1 SIRPB2 CANT1 KIDINS220 TCFL5 SIGLEC7 EGLN1 TREM1 ARPIN ABCA7 FKBP1C WASHC1 PTPN12 RFLNB AKT1 TAF13 CRYL1 RNF19B HDDC2 SPAG9 AOAH MBOAT7 ZNF770 DPH3 NUDT3 TMEM33 TXN FLVCR1 KCNQ1 TMX4 CLEC4D PRELID1 LOXL3 TREML2 PGAP6 POR GALNT3 PLD1 RUNDC1 EXOC8 NECTIN2 NRDE2 LATS2 PAK1 ZBED1 CCNYL1 LPCAT2 S100A8 PPM1D DHX16 MARK2 HSPBAP1 GPR160 ARHGAP26 SPART STMP1 EXOC6 AFF2 TMEM164 ARSB PTBP3 SLC22A1 EVI2B LPAR1 NELFCD TPM3 TM6SF1 SP3 ACVR1B FCN1 F2RL1 VPS37C ZNF518B ICAM3 DHRS12 C18orf32 MTMR10 HPCAL1 PHLPP1 TBKBP1 OGFRL1 SPAST ARAP3 BID TIMMDC1 PGLYRP1 LSM10 LRRN1 PDLIM7 LRRC37A2 RSRP1 PGD ZNF586 ENGASE
Column: jciinsight-5-140380-s227.xlsx-Supp_Table_4-Unnamed_14
Caption: Supplemental Tables 1-22

Paper: PMC7455079 (part 1 of 7)
